Paper: PMC5945936
Gene lists read by software from the paper's tables and supplementary files (Rummagene). Names were converted to human gene symbols, whatever the organism studied; row order is not kept.

Column: main.nxml--Model
Caption: of nine different models were investigated, and these were ranked according to their AIC (**Table 2**)  Summary of the mixed effects models for CH4 production (L/d) using CO2 (L/d) as a fixed effect with and without dietary variables, experiment and ”cow within experiment” as random effectsCO2C1C2C3C4C5C6C7C8C9
Genes (8): AQP1, C2, C3, C4A, C5, C6, C7, C9
